Source: Rummagene, which extracts columns of genes from supplementary tables. Genes are given as human symbols even where the study used another organism, and not in the table's order.

Genes (108): ABLIM1, ALDH3A1, AMIGO2, ANOS1, APLP1, ARMCX1, ARMCX4, ARSK, ASCC1, BEX4, C12orf56, C1orf116, C1orf21, CA5B, CALCR, CAPN9, CARNS1, CAV1, CDCA7L, CEACAM6, CECR2, CERS4, CHST3, CIB2, COLEC12, COX20, CRIP1, CRLF1, CT45A1, CT45A2, CYP26B1, DCLK1, DMKN, EFNB3, EVL, FSTL1, GCNT1, GPC4, GPER1, GRIK2, GSTO2, GYG2, HOXC10, HTR2C, IFI27, IFIT5, JPH3, KIF1A, KLF4, KLHL7, KNDC1, KYNU, LAMB3, MCAM, MECOM, MEIS1, MEIS3, MMP14, MROH2A, MUC1, MUC15, MUC5AC, MYL9, NFIA, NOVA1, NPR1, OLFML3, PARP10, PARVB, PCDH10, PCDHB5, PDE9A, PEG10, PGCKA1, PKP1, PLXNA4, PLXND1, RHOBTB3, RUNDC3B, S100P, SCARA5, SCD5, SCIN, SEMA3D, SEMA6B, SERPINA1, SGCE, SGCG, SLC12A4, SLC27A6, SLC5A12, SLC6A14, SLC6A3, SLC7A8, SOX2, SOX3, SPANXA1, SPANXA2, SPANXC, STC1, STS, STXBP1, TBC1D9B, TMEM229B, TNNT1, TRPM2, VSIG2, ZMAT1
Column: LSA-2021-01283_TableS1.xlsx-Feuil1-Table_S1

Paper: PMC8963717
